Paper: PMC8103280
Gene lists read by software from the paper's tables and supplementary files (Rummagene). Names were converted to human gene symbols, whatever the organism studied; row order is not kept.

Column: ncrna-07-00024.nxml--Validated_ncRNA_Targets
Genes (5): ABCB5 BCL2L2 LATS2 MAPK3 PTEN
